Gene lists read by software from the paper's tables and supplementary files (Rummagene). Names were converted to human gene symbols, whatever the organism studied; row order is not kept.

Genes (6): TRPC7, TRPC1, TRPC4, TRPC6, TRPC5, TRPC3
Column: EMS103582.nxml--Channel
Caption: is essentially low when compared to voltage-gated and most Orai Ca2+ entry channels (see **Table 1**)  Ion permeability properties of homomeric TRPC channelsTRPC1TRPC2TRPC3TRPC4TRPC5TRPC6TRPC7

Paper: PMC7116371
